Paper: PMC5851113
Gene lists read by software from the paper's tables and supplementary files (Rummagene). Names were converted to human gene symbols, whatever the organism studied; row order is not kept.

Column: onc2017403x9.xlsx-Sheet1-Unnamed_6
Caption: Click here for additional data file
Genes (24): OCLN, NCAM1, SORT1, DKK2, ADGRB1, VAX1, ADAM8, LMO2, NKX6-2, IFIT2, IL24, B3GAT1, LAG3, SHC3, FZD10, AOC3, INSIG1, KYNU, HSD11B1, CDKN1C, SPINT2, COL4A5, ASS1, RBP1

Column: onc2017403x9.xlsx-Sheet1-Unnamed_7
Caption: Click here for additional data file
Genes (24): CYFIP2, KLF2, RDH16, PTPRH, AKR1C3, ANGPTL4, CHSY3, LTBP3, DUSP2, DPYSL5, COL4A6, MTSS1, FADS2, COL5A1, ANKRD1, SLC8A1, TRABD2A, MLLT11, EPHB1, LHX2, LRP4, THBS2, EMX2, EGFL7

Column: onc2017403x9.xlsx-Sheet1-Unnamed_8
Caption: Click here for additional data file
Genes (22): GRM4, PLEKHA7, PDE4B, CHRNA9, NTNG2, APCDD1, ANGPT2, COL8A1, DBNL, EFS, CARMIL2, F7, KCNMA1, TRPM4, GGT5, BNC2, TCAF2, FOXE1, CES1, ESX1, AKR1C1, GDF15

Column: onc2017403x9.xlsx-Sheet1-Unnamed_9
Caption: Click here for additional data file
Genes (21): ANXA3, CERS4, GRIN2A, SPON2, ACP5, ADGRE2, FEZ2, P3H2, DHRS2, HES7, KREMEN2, NCF2, TLX3, CHEK2, TBX21, PRRX2, TRIB2, COL9A3, LMF1, DACT3, RIPPLY2

Column: onc2017403x9.xlsx-Sheet1-Unnamed_10
Caption: Click here for additional data file
Genes (20): CSGALNACT1, JAG2, FGFR3, AXIN2, G0S2, TP53INP1, HMOX1, GPC6, CD22, IGFALS, CACNA1C, IFIH1, MMP7, COL12A1, MMP1, SOX1, AKR1C4, MMP9, LPL, SOBP

Column: onc2017403x9.xlsx-Sheet1-Unnamed_11
Caption: Click here for additional data file
Genes (18): PROC, CARD9, CUL3, HKDC1, SOX8, EGFL7, MMP3, LPIN1, MMP14, CSPG4, TNFRSF9, RIMS2, TNIK, NAP1L2, CLSTN2, SNAI2, CRABP2, CSRNP1

Column: onc2017403x9.xlsx-Sheet1-Unnamed_12
Caption: Click here for additional data file
Genes (18): FMNL3, SULT4A1, ANOS1, PNPLA4, INHBB, DMBT1, PCDHA11, ID3, KANK1, PEX2, HS3ST5, PGF, NR4A3, LZTS1, CLMN, PDK4, THBS2, SCG2

Column: onc2017403x9.xlsx-Sheet1-Unnamed_13
Caption: Click here for additional data file
Genes (16): MAFB, FRZB, IGFBP5, MMP13, ITGBL1, NOTCH3, PLCH1, TNFSF9, ATOH8, ACKR3, LAMC3, SLC30A1, FLNA, CD70, HS6ST3, SLC27A2
